Gene lists read by software from the paper's tables and supplementary files (Rummagene). Names were converted to human gene symbols, whatever the organism studied; row order is not kept.

Genes (6): CD46, CR1, CR2, ITGAM, ITGAX, ITGB2
Column: v1.xml-Table_1-Gene_name

Paper: PMC8255276
